Paper: PMC2866163
Source: Rummagene, which extracts columns of genes from supplementary tables. Genes are given as human symbols even where the study used another organism, and not in the table's order.

Column: v1.xml-Table_1-Sirtuin
Genes (7): SIRT7, SIRT4, SIRT3, SIRT2, SIRT1, SIRT6, SIRT5
